Paper: PMC6256358
Gene lists read by software from the paper's tables and supplementary files (Rummagene). Names were converted to human gene symbols, whatever the organism studied; row order is not kept.

Column: ol-16-06-6895.nxml--Novel_tankyrase-binding_partners
Caption: (CD2AP), peroxisomal biogenesis factor 14 (PEX14) and autophagy related 9A (ATG9A), as detailed in **Table I**  A summary of updated tankyrase-binding proteinsPTENPrxIIAPC2AMOTsABRO1CD2APPEX14ATG9A
Genes (6): ABRAXAS2, APC2, ATG9A, CD2AP, PEX14, PTEN
